Gene lists read by software from the paper's tables and supplementary files (Rummagene). Names were converted to human gene symbols, whatever the organism studied; row order is not kept.

Genes (10): S100A11, TENM1, LAPTM5, SNX20, GHRL, USP18, ADAM17, GABARAPL1, FAM20A, DCUN1D3
Column: pdig.0000780.s005.xlsx-RAPIDS_interpretability_table-Gene; pdig.0000780.s006.xlsx-RAPIDS_interpretability_table-Gene

Paper: PMC11942414
